Gene lists read by software from the paper's tables and supplementary files (Rummagene). Names were converted to human gene symbols, whatever the organism studied; row order is not kept.

Genes (17): COMT, CYP17A1, CYP19A1, CYP1A1, CYP1B1, CYP2B6, CYP2C19, CYP2C9, CYP2D6, CYP3A4, EPHX1, ESR1, ESR2, HSD17B1, NOS3, PGR, SULT1A2
Column: v1.xml-Table_1-Gene

Genes (8): CYP19A1, CYP1A1, CYP1B1, CYP2C9, CYP2D6, ESR1, NOS3, PGR
Column: v1.xml-Table_4-Gene

Genes (6): CYP1A1, CYP2B6, CYP2C19, CYP2C9, CYP2D6, CYP3A4
Column: v1.xml-Table_6-Gene_from

Paper: PMC2998292
